Gene lists read by software from the paper's tables and supplementary files (Rummagene). Names were converted to human gene symbols, whatever the organism studied; row order is not kept.

Genes (19): FAU HTR1E PSMD1 RPS13 RPS15 RPS16 RPS17 RPS18 RPS19 RPS20 RPS21 RPS23 RPS24 RPS25 RPS26 RPS27 RPS28 RPS29 RPS5
Column: 41997_2022_725_MOESM1_ESM.docx-2-
Caption: covers federal, provincial, and municipal levels of government. The searches were executed on September **1**  (DOCX 14.4 kb)

Paper: PMC9769461
